Source: Rummagene, which extracts columns of genes from supplementary tables. Genes are given as human symbols even where the study used another organism, and not in the table's order.

Genes (12): KCNK1, KCNK10, KCNK12, KCNK13, KCNK15, KCNK16, KCNK2, KCNK3, KCNK4, KCNK5, KCNK6, KCNK9
Column: ijms-19-03162.nxml--Aliases
Caption: As represented in **Table 1**  Nomenclature of each K2P channel subunitTWIK-1TREK-1TASK-1TRAAKTASK-2TWIK-2TASK-3TREK-2THIK-2THIK-1TASK-5TALK-1TALK-2, TASK-4TRIK, TRESK

Paper: PMC6214085
